Gene lists read by software from the paper's tables and supplementary files (Rummagene). Names were converted to human gene symbols, whatever the organism studied; row order is not kept.

Genes (1212): ABCA2, ABCB9, ABCC1, ABL1, ABL2, ACAA2, ACACA, ACER2, ACKR3, ACO1, ACP2, ACP5, ACSF2, ACSL1, ACSL3, ACSL4, ACSL5, ACSL6, ACVR1, ACVR1B, ADGRE2, ADORA1, ADPRS, ADRA1A, ADRB2, AEN, AGA, AGT, AGTR2, AIFM1, AIFM2, AIM2, AIRE, AKR1C1, AKR1C2, AKR1C3, AKT1, ALOX12, ALOX15, ALOX5, AMBRA1, ANXA6, AP1B1, AP1G1, AP1M1, AP1M2, AP1S1, AP1S2, AP1S3, AP3B1, AP3B2, AP3D1, AP3M1, AP3M2, AP3S1, AP3S2, AP4B1, AP4E1, AP4M1, AP4S1, APAF1, APPL1, AR, ARF1, ARHGEF2, ARL6IP5, ARL8B, ARMC10, ARRB2, ARSA, ARSB, ARSG, ASAH1, ASAH2, ATF3, ATF4, ATF6, ATG101, ATG13, ATG14, ATG2A, ATG2B, ATG5, ATG7, ATM, ATP10B, ATP13A2, ATP2A1, ATP2A3, ATP5IF1, ATP5MC3, ATP6AP1, ATP6V0A1, ATP6V0A2, ATP6V0A4, ATP6V0B, ATP6V0C, ATP6V0D1, ATP6V0D2, ATP6V0E1, ATP6V0E2, ATP6V1A, ATP6V1B1, ATP6V1B2, ATP6V1C1, ATP6V1C2, ATP6V1D, ATP6V1E1, ATP6V1E2, ATP6V1G1, ATP6V1G2, ATP6V1H, ATP7A, ATP7B, AUP1, AVP, BACH1, BAD, BAG3, BAG5, BAG6, BAK1, BAX, BBC3, BCAP31, BCL10, BCL2, BCL2A1, BCL2L1, BCL2L10, BCL2L11, BCL2L12, BCL2L14, BCL2L2, BCL3, BCLAF1, BDKRB2, BDNF, BECN1, BID, BIK, BIRC2, BIRC3, BIRC6, BLK, BLOC1S1, BLOC1S2, BMF, BMP4, BMP5, BMPR1B, BNIP3, BNIP3L, BOK, BORCS5, BORCS6, BRCA1, BRCA2, BRSK2, BTK, C9orf72, CA9, CAAP1, CALCOCO2, CAMK2B, CAMKK2, CAMP, CAPN1, CAPN2, CAPNS1, CARS1, CASP1, CASP10, CASP12, CASP2, CASP3, CASP4, CASP5, CASP6, CASP8, CASP8AP2, CASP9, CAV1, CBL, CBS, CCAR2, CCK, CD14, CD164, CD24, CD27, CD28, CD300A, CD38, CD3E, CD44, CD5, CD63, CD68, CD70, CD74, CD84, CDC37, CDC42, CDH1, CDIP1, CDK5, CDK5R1, CDKN1A, CDKN2A, CDKN2D, CEBPB, CFLAR, CHAC1, CHCHD10, CHEK2, CHGA, CHMP1A, CHMP2A, CHMP2B, CHMP3, CHMP4A, CHMP4B, CHMP4C, CHMP5, CHMP6, CHMP7, CHUK, CIB1, CIDEB, CISD1, CISD2, CLEC16A, CLN3, CLN5, CLNK, CLTA, CLTB, CLTC, CLTCL1, CLU, COA8, COL2A1, CP, CPLX2, CPTP, CRADD, CREB3, CREB3L1, CRH, CRIP1, CRYAB, CS, CSF2, CSNK2A1, CSNK2A2, CTH, CTNNA1, CTNS, CTSA, CTSB, CTSC, CTSD, CTSE, CTSF, CTSG, CTSH, CTSK, CTSL, CTSO, CTSS, CTSV, CTSW, CTSZ, CTTN, CUL1, CUL2, CUL3, CUL4A, CUL5, CX3CL1, CX3CR1, CXCL12, CYBB, CYCS, CYLD, CYP1B1, DAB2IP, DAP, DAP3, DAPK1, DAPK2, DAPK3, DAPL1, DAXX, DBH, DCC, DCN, DDIAS, DDIT3, DDIT4, DDRGK1, DDX3X, DDX47, DDX5, DEDD, DEDD2, DEF8, DELE1, DEPDC5, DEPP1, DEPTOR, DHRSX, DIABLO, DIDO1, DLAT, DLD, DNAJA1, DNAJC10, DNASE2, DNASE2B, DNM1L, DPF2, DPP4, DRAM1, DRAM2, DYRK2, E2F1, E2F2, EDA2R, EEF1A1, EEF1A2, EIF2AK2, EIF2AK3, EIF2AK4, EIF4G1, EIF4G2, ELANE, ELAPOR1, ELL3, EMC2, ENO1, ENTPD4, EP300, EPHA2, EPM2A, EPO, ERBB3, ERCC4, ERCC6, ERN1, ERN2, ERO1A, ERP29, EXOC1, EXOC4, EXOC7, EXOC8, EYA1, EYA2, EYA3, EYA4, FADD, FADS2, FAF1, FAIM, FAIM2, FAM162A, FANCD2, FAS, FASLG, FASTK, FBH1, FBXL2, FBXO7, FBXW7, FDFT1, FDX1, FEM1B, FER, FERRY3, FES, FEZ1, FEZ2, FGA, FGB, FGF10, FGFR1, FGFR3, FGG, FGR, FHIT, FIGNL1, FIS1, FLCN, FNIP2, FOXF1, FOXK1, FOXK2, FOXO1, FOXO3, FSTL1, FTH1, FTL, FTMT, FUCA1, FXN, FYCO1, FYN, FZD5, FZD9, G0S2, G6PD, GAA, GAB2, GABARAP, GALC, GALNS, GAPDH, GATA1, GATA2, GATA4, GBA1, GCC2, GCLC, GCLM, GCSH, GDNF, GFAP, GFRAL, GGA1, GGA2, GGA3, GGCT, GHITM, GLA, GLB1, GLS, GLS2, GLUD1, GLUD2, GM2A, GNAI2, GNAI3, GNPTAB, GNPTG, GNS, GOLGA2, GOT1, GPER1, GPR137, GPR137B, GPSM1, GPX1, GPX4, GRINA, GSDMA, GSDMB, GSDMC, GSDMD, GSDME, GSK3A, GSK3B, GSKIP, GSS, GSTP1, GUSB, GZMB, HAX1, HDAC1, HDAC6, HERC1, HERPUD1, HEXA, HEXB, HGF, HGS, HGSNAT, HIC1, HIF1A, HINT1, HIP1, HIP1R, HIPK1, HIPK2, HMGB1, HMGB2, HMGCR, HMOX1, HNRNPK, HPS6, HRAS, HRK, HSBP1, HSP90AA1, HSPA1A, HSPA1B, HSPA8, HSPB1, HSPB8, HTR2B, HTRA2, HTT, HUWE1, HYAL1, HYAL2, HYOU1, ICAM1, IDS, IDUA, IFI16, IFI27, IFI27L1, IFI27L2, IFI6, IFNAR1, IFNAR2, IFNB1, IFNG, IFNGR1, IFNGR2, IGF1, IGF2R, IKBKB, IKBKE, IKBKG, IL10, IL10RA, IL12A, IL13, IL13RA2, IL18, IL19, IL1A, IL1B, IL2, IL20RA, IL33, IL4, IL4R, IL6, IL6R, IL7, INCA1, ING2, ING5, INHBA, INHBB, INS, IREB2, IRF1, IRF2, IRF9, IRGM, ITGA6, ITGAM, ITGAV, ITM2C, ITPR1, ITPRIP, IVNS1ABP, JAK1, JAK2, JAK3, JMY, JUN, KAT5, KAT8, KDM1A, KDM4A, KDR, KEAP1, KIF1B, KIF25, KIT, KITLG, KLHL22, KLHL3, KRT18, KRT8, KXD1, LACRT, LAMP1, LAMP2, LAMP3, LAMTOR1, LAMTOR2, LAMTOR3, LAMTOR4, LAMTOR5, LAPTM4A, LAPTM4B, LAPTM5, LARP1, LAT, LAT2, LCK, LEP, LEPR, LGALS12, LGALS3, LGALS8, LGALS9, LGMN, LIAS, LIPA, LIPT1, LPCAT3, LRRK2, LRSAM1, LTBR, LY96, LYN, LZTS1, M6PR, MADD, MAEL, MAGEA3, MAN2B1, MANBA, MAP1LC3A, MAP1LC3B, MAP1LC3C, MAP2K5, MAP3K5, MAP3K7, MAP6, MAPK15, MAPK3, MAPK7, MAPK8, MAPK8IP1, MAPK8IP2, MAPK9, MAPT, MARCHF7, MAZ, MCL1, MCOLN1, MDM2, MEFV, MELK, MET, MFF, MFN2, MFSD8, MIA, MID2, MIF, MILR1, MKNK2, MLH1, MLKL, MLLT11, MLST8, MMP1, MMP9, MNT, MOAP1, MPO, MPV17L, MRGPRX2, MSH2, MSH6, MSX1, MT1G, MT3, MTCL1, MTCL2, MTCL3, MTDH, MTF1, MTM1, MTMR3, MTMR4, MTMR8, MTMR9, MTOR, MUC1, MUL1, MYBBP1A, MYH14, MYH9, NACC2, NAGA, NAGLU, NAGPA, NANOS3, NAPSA, NBN, NCK1, NCK2, NCOA4, NDEL1, NDUFA13, NDUFS3, NEDD4, NEU1, NFATC4, NFE2L2, NFKB1, NFS1, NGF, NGFR, NHERF1, NKX3-1, NLE1, NLRC4, NLRP1, NLRP2, NLRP3, NLRP6, NLRP7, NME5, NMT1, NOC2L, NOD1, NOD2, NOG, NOL3, NONO, NOS3, NOX1, NPC1, NPC2, NPRL2, NQO1, NR4A2, NR4A3, NRBP2, NUPR1, OGG1, OPA1, OPTN, ORMDL3, OSBPL7, OTUB1, P2RX4, P2RX7, P4HB, PADI4, PAFAH1B2, PAK2, PAK5, PARK7, PARP1, PARP2, PAWR, PCBP1, PCBP2, PCGF2, PDCD10, PDCD5, PDCD6, PDHA1, PDHB, PDIA3, PDK1, PDK2, PDPK1, PDX1, PEA15, PEBP1, PELI3, PERP, PF4, PGAM5, PGD, PHB2, PHF23, PHIP, PHKG2, PHLDA3, PIAS4, PIDD1, PIH1D1, PIK3C2A, PIK3C3, PIK3CA, PIK3CB, PIK3CD, PIK3CG, PIK3R1, PIK3R2, PIM2, PINK1, PIP4K2A, PIP4K2B, PIP4K2C, PIP4P1, PJVK, PLA2G15, PLA2G3, PLA2G4A, PLAGL2, PLAUR, PLCG1, PLEKHF1, PLEKHM1, PLEKHM2, PLK2, PLK3, PLSCR3, PMAIP1, PML, POLB, POLDIP2, POU4F1, POU4F2, PPARD, PPIA, PPID, PPIF, PPM1F, PPP1CA, PPP1R13B, PPP1R15A, PPP2R1B, PPP3CC, PPP3R1, PPT1, PPT2, PRDX2, PRELID1, PRKAA1, PRKAA2, PRKAB1, PRKAB2, PRKACA, PRKAG1, PRKAG2, PRKAG3, PRKCA, PRKCD, PRKD1, PRKDC, PRKN, PRKRA, PRNP, PRODH, PROM2, PSAP, PSAPL1, PSEN1, PSMD10, PSME3, PTEN, PTGDR, PTGDS, PTGIS, PTGS2, PTH, PTPMT1, PTPN1, PTPN2, PTPN22, PTPRC, PTTG1IP, PYCARD, QARS1, QSOX1, RAB34, RAB39B, RAB3A, RAB3GAP1, RAB3GAP2, RAB7A, RAB8A, RAC2, RACK1, RAF1, RALB, RASIP1, RB1, RB1CC1, RBCK1, RELA, RET, RETREG1, RETREG3, RFFL, RHEB, RHOA, RHOT1, RHOT2, RIPK1, RIPK2, RIPK3, RMC1, RNF146, RNF152, RNF183, RNF186, RNF31, RNF34, RNF41, RNF5, ROCK1, RPL11, RPL26, RPL8, RPS27L, RPS3, RPS6KB1, RPS7, RPTOR, RRAGA, RRAGB, RRAGC, RRAGD, RRP8, RTKN2, RTL10, RUBCN, RUBCNL, RUFY4, S100A13, S100A8, S100A9, SAT1, SAT2, SCAF11, SCARB2, SCFD1, SCG2, SCN2A, SCOC, SCRT2, SEC22B, SELENOK, SELENOS, SENP1, SEPTIN4, SERINC3, SERPINE1, SESN1, SESN2, SESN3, SFN, SFPQ, SFRP1, SFRP2, SGMS1, SGPL1, SGPP1, SGSH, SH3BP4, SH3GLB1, SH3RF1, SHARPIN, SHH, SHISA5, SIAH1, SIAH2, SIRT1, SIRT2, SIVA1, SKIL, SLC11A1, SLC11A2, SLC17A5, SLC1A5, SLC25A5, SLC31A1, SLC35F6, SLC38A9, SLC39A14, SLC39A8, SLC3A2, SLC40A1, SLC7A11, SLC8A1, SMAD3, SMCR8, SMG1, SMPD1, SNAI1, SNAI2, SNAP23, SNAPIN, SNCA, SNRNP70, SNW1, SNX16, SNX32, SNX4, SNX5, SNX6, SOD1, SOD2, SORL1, SORT1, SP100, SPAG9, SPATA2, SPHK2, SPTLC1, SPTLC2, SQLE, SQSTM1, SRC, SREBF1, SREBF2, SRPX, SST, SSTR3, STAT1, STAT2, STAT3, STAT4, STAT5A, STAT5B, STAT6, STBD1, STEAP3, STING1, STK11, STK24, STK25, STK3, STK4, STRADB, STUB1, STX4, STXBP1, STXBP2, STYXL1, SUMF1, SUPT5H, SVIP, SYK, SYNPO2, SYTL4, SYVN1, TAB2, TAB3, TAF9, TAF9B, TBC1D14, TBC1D25, TBK1, TCF7L2, TCIRG1, TERT, TEX264, TF, TFDP1, TFDP2, TFEB, TFPT, TFRC, TGFB1, TGFB2, TGFBR1, THBS1, TICAM1, TICAM2, TIGAR, TIMM50, TIMP3, TIRAP, TLK2, TLR3, TLR4, TM2D1, TMBIM1, TMBIM6, TMC8, TMEM102, TMEM106B, TMEM109, TMEM117, TMEM14A, TMEM150A, TMEM150B, TMEM150C, TMEM161A, TMEM39A, TMEM39B, TMEM59, TNF, TNFAIP3, TNFRSF10A, TNFRSF10B, TNFRSF10C, TNFRSF12A, TNFRSF1A, TNFRSF1B, TNFRSF25, TNFSF10, TNFSF12, TOMM7, TOPORS, TP53, TP53BP2, TP53INP1, TP53INP2, TP63, TP73, TPCN1, TPCN2, TPD52L1, TPP1, TPT1, TRADD, TRAF1, TRAF2, TRAF5, TRAF7, TRAP1, TREM2, TRIAP1, TRIB3, TRIM13, TRIM14, TRIM21, TRIM22, TRIM27, TRIM32, TRIM34, TRIM38, TRIM39, TRIM5, TRIM6, TRIM65, TRIM68, TRIM8, TRIML1, TRIML2, TRPM7, TSC1, TSC2, TSLIG3A, TSPO, TXNDC12, TYK2, TYROBP, UACA, UBA5, UBB, UBE2K, UBE4B, UBQLN1, UBQLN2, UBQLN4, UCHL1, UFC1, UFL1, UFM1, ULK1, UMOD, UNC13D, UNC5B, URI1, USP10, USP13, USP21, USP28, USP30, USP33, USP36, USP47, UVRAG, VAMP7, VAMP8, VDAC1, VDAC2, VDAC3, VNN1, VPS13C, VPS13D, VPS26A, VPS26B, VPS33A, VPS33B, VPS35, VPS4A, WAC, WASHC1, WDFY3, WDR24, WDR35, WDR41, WDR6, WDR81, WIPI2, WNT4, WWOX, XBP1, XIAP, YAP1, YBX3, YWHAB, YWHAE, YWHAG, YWHAH, YWHAQ, YWHAZ, ZBP1, ZC3H12A, ZC3HC1, ZDHHC3, ZEB1, ZFYVE16, ZKSCAN3, ZMPSTE24, ZMYND11, ZNF205, ZNF385A, ZNF385B, ZNF622, ZSWIM2
Column: 12891_2024_7349_MOESM1_ESM.xls-list_of_PCDs-AATF

Genes (366): ABCB7, ABCD4, ABHD14A-ACY1, ABO, ABR, ACAA2, ACAP2, ACTN1, ACTN2, ADAM11, ADAM17, ADAM7, ADAMTS5, ADGRF5, ADORA3, ADSL, AGPAT2, ALKBH1, AMBP, AMH, ANAPC1, ANGPT1, APPL1, ARHGEF10, ARL4C, ARSF, ASTE1, ATP2B2, ATP2B4, ATP5F1C, BAZ2A, BCAT1, BEST2, BICD2, BMP10, BMP4, BOLA1, BRSK2, C14orf93, C1D, CACNA1A, CAMTA1, CAPZA1, CASC3, CASP10, CATSPERG, CBR3, CBX5, CCT4, CCT5, CD1E, CD320, CD68, CDC42EP3, CDH16, CDK2, CFAP298, CHRNA2, CLCA1, COBLL1, COL19A1, COQ6, CP, CTNNB1, CTNND2, CTSD, CWC25, CYP2B6, CYP3A43, CYSLTR2, DAP3, DAPK3, DARS2, DCLRE1C, DDB2, DESI2, DHTKD1, DHX35, DIS3, DMTF1, DNMBP, DOK1, DPP8, DUS4L, DVL1, DYNLRB1, EBLN2, EDA, EFCC1, EGFR, EIF2D, EIF3F, EIF3H, ELMO2, ELOB, EPB41L4A, EPN3, EPS15L1, ERGIC2, ERICH1, EXOSC9, F7, FAM110D, FAM216A, FAM222B, FASLG, FCGR2A, FHOD3, FLNC, FLT3, FLT3LG, FOXD4, FOXN1, FOXO1, FPGT-TNNI3K, FRAT2, FST, FXN, GATAD2A, GCHFR, GH1, GINS3, GLA, GLT8D2, GMEB1, GNMT, GOLIM4, GOLPH3, GPR3, GPR4, GRIP2, GRK6, GSAP, GTF3A, H1-3, H2BC17, H3C8, H4C7, HAMP, HAPLN2, HIPK1, HIRA, HIVEP2, HLA-DMB, HMOX1, HNRNPA1, HSD11B1, HSPB1, IDO1, IER2, IL17RA, IL1R2, INTS5, ITCH, ITPKB, JAKMIP2, KCNC1, KCNF1, KDM4B, KEL, KIZ, KLF7, KLK10, KRTAP1-3, LAIR1, LARS2, LASP1, LETMD1, LIMK2, LMAN2L, LMO3, LPIN1, LPO, LRRC23, LRRN3, LY9, MAN2A1, MANBA, MAP3K3, MATN4, METTL4, MEX3D, MIA3, MITF, MOS, MPHOSPH10, MPZ, MSL3, MSN, MTNR1A, MTUS1, MXD3, MYO9A, N4BP2L1, NAP1L2, NAPG, NBPF1, NCKAP1L, NDUFC1, NELFB, NENF, NES, NFKBIA, NHEJ1, NIBAN1, NIF3L1, NIT2, NKX3-1, NPRL2, NPY, NUDT6, NUP50, NVL, OAZ3, OGFRL1, ONECUT2, OPA3, OPHN1, ORC3, ORC5, OTOF, P2RX2, PAF1, PAFAH1B2, PAFAH2, PCSK1N, PCYOX1L, PDE8A, PFAS, PHACTR4, PHF20, PHKG1, PHLDA3, PIERCE1, PLCB3, PLEKHA1, PLG, PMP22, PMS2, PNRC1, POGLUT1, POLB, POLR2H, PRDM14, PRDM4, PRELID3A, PRKCZ, PSMD3, PTAFR, PTMA, PYGM, R3HDM2, RAB11FIP1, RAB28, RAB2A, RAC1, RALYL, RCAN2, RHOF, RIPK2, RP2, RPE, RPL12, RPL13A, RPL23A, RPL27A, RPL3, RPL30, RPL39, RPL3L, RPL4, RPSA, RRP1B, RWDD2B, S100A4, S100A9, SAP130, SCD5, SCNM1, SEC22B, SEC61B, SEMA5A, SFTPA1, SH3GLB2, SKAP2, SLC25A11, SLC25A14, SLC25A3, SLC25A5, SLC28A2, SLC29A3, SLC2A3, SLC41A3, SLC6A12, SLC6A13, SLC75A1, SLC7A11, SLCO4A1, SMAGP, SMC1A, SMCP, SNX5, SOAT2, SOX21, SPATA2L, SPMAP2, SREK1IP1, SRSF8, SST, STMN4, SUPT20H, TARBP1, TBC1D10B, TBC1D2, TCN2, TENT4A, TEX11, TFDP2, THOC2, TMC5, TMEM161A, TMEM187, TMEM258, TNFRSF21, TNFSF11, TNPO3, TRAP1, TRIM28, TRIM33, TRIM44, TRPM6, TSNAX, TTC27, UBE2E1, UBE2G2, UBE3C, UBQLN2, USP27X, UTP6, VCP, VHL, VPS35, VPS37C, VPS39, VSIG4, WNT1, WWP1, XDH, YTHDF2, ZEB2, ZFC3H1, ZIC1, ZKSCAN8, ZNF195, ZNF236, ZNF26, ZNF3, ZNF33B, ZNF471, ZNF573, ZNF654, ZNF7, ZNF771, ZNF787, ZNF91, ZRSR2
Column: 12891_2024_7349_MOESM2_ESM.xls-differentially_expressed_genes-Unnamed_0

Genes (115): ABCB7, ABCD4, AMMECR1, ANAPC5, ARGLU1, ATG14, BTAF1, BTN2A1, C2CD5, CAPRIN2, CCDC93, CCNL1, CCNT2, CDC16, CELF1, CNOT9, CSAD, CWC25, DCLRE1C, DDHD2, DDX21, DHX15, DMTF1, DNAJC2, DNM1L, EDRF1, EFHC1, ELP1, EWSR1, FADS1, FAM111A, FASTKD2, FBXO9, FGD2, FNBP4, FNDC3A, FUBP1, GSAP, HARS2, HECTD4, ID2, KANSL2, KHDC4, KLHL24, KPNA2, LDHAL6B, LETMD1, LUC7L3, LYST, MALT1, MANBA, METTL3, MINDY3, MNT, MON2, MSTO1, MTMR9, MTRF1, NAA16, NBPF1, NR2C1, NUP107, NUP85, OFD1, OGA, OGT, PAXBP1, PHIP, PIGG, PMS1, PNISR, PNN, POLI, PRP4K, PTMA, RABGGTB, RAP1GAP2, RBM26, RBM5, RCOR3, RINT1, RPL17, RPL21, RUFY3, SCARB2, SETD1B, SF3B1, SFPQ, SH3YL1, SLC25A46, SRSF7, SUN1, SUPT7L, SYNJ1, TARBP1, TARDBP, TENT4A, TFRC, THOC2, TIA1, TRAF3IP3, TRIM52, TRMT13, TSC1, TTC13, UBXN4, UGGT2, UPF3A, UPF3B, USPL1, VEGFC, WDR19, ZBED5, ZFAND3, ZFC3H1
Column: 12891_2024_7349_MOESM3_ESM.xls-green_module_gene_correlation-Gene_1; 12891_2024_7349_MOESM3_ESM.xls-magenta_module_gene_correlation-Gene_1

Genes (115): ABCD4, AMMECR1, ANAPC5, ARGLU1, ATG14, BTAF1, BTN2A1, C2CD5, CAPRIN2, CCDC93, CCNL1, CCNT2, CDC16, CELF1, CNOT9, CSAD, CWC25, DCLRE1C, DDHD2, DDX21, DHX15, DMTF1, DNAJC2, DNM1L, EDRF1, EFHC1, ELP1, EWSR1, FADS1, FAM111A, FASTKD2, FBXO9, FGD2, FNBP4, FNDC3A, FUBP1, GSAP, HARS2, HECTD4, ID2, KANSL2, KHDC4, KLHL24, KPNA2, LDHAL6B, LETMD1, LUC7L3, LYST, MALT1, MANBA, METTL3, MINDY3, MNT, MON2, MSTO1, MTMR9, MTRF1, NAA16, NBPF1, NR2C1, NUP107, NUP85, OFD1, OGA, OGT, PAXBP1, PHIP, PIGG, PMS1, PNISR, PNN, POLI, PRP4K, PTMA, RABGGTB, RAP1GAP2, RBM26, RBM5, RCOR3, RINT1, RPL17, RPL21, RUFY3, SCARB2, SETD1B, SF3B1, SFPQ, SH3YL1, SLC25A46, SRSF7, SUN1, SUPT7L, SYNJ1, TARBP1, TARDBP, TENT4A, TFRC, THOC2, TIA1, TRAF3IP3, TRIM52, TRMT13, TSC1, TTC13, UBXN4, UGGT2, UPF3A, UPF3B, USPL1, VEGFC, WDR19, ZBED5, ZFAND3, ZFC3H1, ZNF33B
Column: 12891_2024_7349_MOESM3_ESM.xls-green_module_gene_correlation-Gene_2; 12891_2024_7349_MOESM3_ESM.xls-magenta_module_gene_correlation-Gene_2

Paper: PMC10964579
